Paper: PMC7483330
Gene lists read by software from the paper's tables and supplementary files (Rummagene). Names were converted to human gene symbols, whatever the organism studied; row order is not kept.

Column: v1.xml-Table_3-Gene
Genes (10): ADA, CDC42EP3, CLTCL1, DCAF6, FSD1L, GNG2, MINDY1, OR6K2, SF3B6, TP53I3
